Source: Rummagene, which extracts columns of genes from supplementary tables. Genes are given as human symbols even where the study used another organism, and not in the table's order.

Genes (8): BRAF, EGFR, HRAS, IDH1, KRAS, MAP2K1, PIK3CA, RET
Column: 41598_2024_Article_75208.nxml-Table_1-Gene

Paper: PMC11535051
